Gene lists read by software from the paper's tables and supplementary files (Rummagene). Names were converted to human gene symbols, whatever the organism studied; row order is not kept.

Genes (8): PTEN STK11 CHEK2 ATM PALB2 BRCA1 TP53 BRCA2
Column: cancers-14-02006.nxml--Gene
Caption: **Table 1**  Male breast cancer (MBC) risk associated with BRCA1/2 and other moderate-/low-penetrance genesHigh penetranceBRCA1BRCA2TP53PTENSTK11Moderate-low penetranceATMCHEK2PALB2

Paper: PMC9030724
